Paper: PMC12833500 (part 2 of 3)
Gene lists read by software from the paper's tables and supplementary files (Rummagene). Names were converted to human gene symbols, whatever the organism studied; row order is not kept.

Column: JCSM-17-e70175-s003.xlsx-Filtered_for_70_valid_values-protein
Genes (2074): A1BG, A2M, AAMDC, AARS1, AARSD1, ABCE1, ABCF1, ABHD10, ABHD11, ABHD14B, ABLIM1, ABLIM2, ABRAXAS2, ACAA1, ACAA2, ACACB, ACAD8, ACAD9, ACADM, ACADS, ACADSB, ACADVL, ACAP1, ACAT1, ACO1, ACO2, ACOT13, ACOT2, ACOT9, ACP1, ACSF2, ACSL1, ACSL3, ACSS1, ACSS2, ACTA1, ACTB, ACTBL2, ACTC1, ACTN1, ACTN2, ACTN3, ACTN4, ACTR10, ACTR1A, ACTR2, ACY1, ACYP2, ADH1B, ADH5, ADHFE1, ADI1, ADIPOQ, ADIRF, ADISSP, ADK, ADPRHL1, ADPRS, ADSL, ADSS1, AFG1L, AFG3L2, AGK, AGL, AGPAT3, AGPS, AGT, AHCY, AHCYL2, AHNAK, AHSA1, AHSG, AIFM1, AIMP1, AIMP2, AK1, AK2, AK3, AKAP1, AKR1A1, AKR1B1, AKR1C2, AKR1C3, AKR7A2, AKT1S1, AKT2, ALAD, ALB, ALDH1A1, ALDH1A2, ALDH1B1, ALDH1L1, ALDH2, ALDH3A2, ALDH4A1, ALDH5A1, ALDH6A1, ALDH7A1, ALDH9A1, ALDOA, ALDOC, ALPK3, ALYREF, AMBP, AMPD1, AMPD3, ANK1, ANK2, ANK3, ANKRD2, ANP32A, ANP32E, ANXA1, ANXA11, ANXA2, ANXA3, ANXA4, ANXA5, ANXA6, ANXA7, AOC3, AP1B1, AP1M1, AP2A1, AP2B1, AP4S1, APCS, APEH, APEX1, API5, APIP, APMAP, APOA1, APOA2, APOA4, APOB, APOC1, APOC3, APOD, APOE, APOH, APOL2, APOO, APOOL, APPL1, APRT, AQP1, ARCN1, ARF1, ARF6, ARHGAP17, ARHGDIA, ARHGDIB, ARIH1, ARL1, ARL3, ARL6IP5, ARL8B, ARPC1B, ARPC2, ARPC3, ARPC5, ARPC5L, ART3, ASAH1, ASPA, ASPN, ASS1, ATAD1, ATAD3A, ATE1, ATG3, ATIC, ATL2, ATOX1, ATP1A1, ATP1A2, ATP1B1, ATP2A1, ATP2A2, ATP2B1, ATP5F1A, ATP5F1B, ATP5F1C, ATP5F1D, ATP5IF1, ATP5ME, ATP5MF, ATP5MG, ATP5MJ, ATP5MK, ATP5PB, ATP5PD, ATP5PF, ATP5PO, ATP6V1A, ATP6V1B2, ATP6V1D, ATP6V1E1, ATPAF1, AUH, AZGP1, BABAM2, BAG2, BAG3, BANF1, BAX, BCAM, BCAP31, BCAT2, BCKDHA, BCKDHB, BCL2L13, BCO2, BDH1, BGN, BIN1, BKGD, BLMH, BLVRA, BLVRB, BNIP1, BNIP3, BOLA2, BPGM, BPHL, BPNT1, BRCC3, BSG, BST2, BTF3, BZW2, C10orf71, C11orf68, C1QBP, C3, C4A, C4BPA, C8orf82, C9, CA1, CA2, CA3, CA4, CAB39, CACNA1S, CACNA2D1, CACNB1, CACNG1, CACYBP, CALCOCO2, CALD1, CALM1, CALML5, CALR, CALU, CAMK2A, CAMK2B, CAMK2D, CAMK2G, CAND1, CAND2, CANX, CAP1, CAP2, CAPN1, CAPN2, CAPN3, CAPNS1, CAPRIN1, CAPZA1, CAPZA2, CAPZB, CARHSP1, CARM1, CARNS1, CARS1, CASP14, CASQ1, CASQ2, CAST, CAT, CAV1, CAV2, CAVIN1, CAVIN2, CAVIN4, CBR1, CBR4, CBX3, CCAR2, CCDC124, CCDC28B, CCDC43, CCS, CCT2, CCT3, CCT4, CCT5, CCT6A, CCT7, CCT8, CD2AP, CD34, CD36, CD38, CD44, CD59, CD9, CD93, CD99L2, CDC37, CDC42, CDH13, CDK5RAP3, CDNF, CDSN, CDV3, CENPV, CES2, CFB, CFH, CFL1, CFL2, CHCHD10, CHCHD2, CHCHD3, CHID1, CHMP2A, CHMP4B, CHORDC1, CHP1, CIAPIN1, CIRBP, CISD1, CKAP4, CKAP5, CKB, CKM, CKMT2, CLASP1, CLASP2, CLEC3B, CLIC1, CLIC5, CLINT1, CLIP1, CLNS1A, CLPB, CLTB, CLTC, CLU, CLUH, CLYBL, CMA1, CMBL, CMC1, CMC2, CMPK1, CMYA5, CNBP, CNDP2, CNN3, CNP, CNPY2, COA1, COA3, COA5, COA6, COA7, COASY, COBL, COL15A1, COL18A1, COL1A1, COL1A2, COL4A1, COL4A2, COL6A1, COL6A2, COL6A3, COMMD3, COMT, COPA, COPB1, COPB2, COPG1, COPS2, COPS3, COPS4, COPS5, COPS6, COPS7A, COPS8, COPZ1, COQ10A, COQ3, COQ5, COQ6, COQ7, COQ8A, COQ9, CORO1C, CORO6, COX17, COX20, COX4I1, COX5A, COX5B, COX6A2, COX6B1, COX6C, COX7A1, COX7A2, COX7A2L, COX7C, COXFA4, CP, CPA3, CPNE3, CPPED1, CPT1B, CPT2, CRADD, CRAT, CREG1, CRIP2, CRK, CRKL, CRYAB, CRYL1, CRYZ, CS, CSDE1, CSE1L, CSNK2A1, CSNK2B, CSRP1, CSRP3, CST3, CSTA, CSTB, CTBP1, CTNNB1, CTSA, CTSB, CTSC, CTSD, CTSG, CTSZ, CTTN, CUL1, CUL3, CUL4A, CUL5, CUTA, CUTC, CYB5A, CYB5B, CYB5R1, CYB5R3, CYC1, CYCS, CYRIB, CZIB, DAG1, DAP3, DARS1, DBI, DBN1, DBNL, DBT, DCAF11, DCAF6, DCAF7, DCAF8, DCD, DCN, DCPH1, DCPS, DCTN1, DCTN2, DCUN1D1, DCUN1D2, DCXR, DDAH1, DDAH2, DDB1, DDOST, DDT, DDX1, DDX17, DDX19B, DDX39B, DDX3X, DDX3Y, DDX6, DECR1, DEFA1, DENR, DEPTOR, DERA, DES, DFFA, DGLUCY, DHRS7, DHRS7B, DHRS7C, DHTKD1, DHX9, DIABLO, DLAT, DLD, DLST, DMAC2L, DMD, DNAJA2, DNAJA3, DNAJA4, DNAJB11, DNAJB2, DNAJB4, DNM1L, DNM2, DNPEP, DNPH1, DPP3, DPP9, DPT, DPYSL2, DPYSL3, DRG1, DSC1, DSG1, DSP, DSTN, DTNA, DUSP22, DUSP28, DUSP29, DUSP3, DYNC1H1, DYNC1I2, DYNC1LI1, DYNC1LI2, DYNLL2, DYNLRB1, DYNLT1, DYSF, ECH1, ECHDC1, ECHDC3, ECHS1, ECI1, ECI2, ECM1, ECPAS, EDF1, EEA1, EEF1A2, EEF1B2, EEF1D, EEF1G, EEF2, EFTUD2, EGFLAM, EHBP1L1, EHD1, EHD2, EHD4, EIF1, EIF2A, EIF2B2, EIF2B3, EIF2B5, EIF2S1, EIF2S2, EIF2S3, EIF3A, EIF3B, EIF3C, EIF3D, EIF3E, EIF3F, EIF3G, EIF3H, EIF3I, EIF3J, EIF3K, EIF3L, EIF3M, EIF4A1, EIF4A2, EIF4B, EIF4E, EIF4E3, EIF4EBP1, EIF4EBP2, EIF4G1, EIF4G2, EIF4H, EIF5, EIF5A, EIF5B, EIF6, ELAVL1, ELOB, ELOC, EMC1, EMD, EML1, EML2, ENDOD1, ENDOG, ENO1, ENO2, ENO3, ENOPH1, ENSA, ENY2, EPB41, EPB41L2, EPDR1, EPHX1, EPHX2, EPM2A, EPRS1, EPS15L1, ERAP1, ERH, ERI3, ERLIN2, ERO1A, ERP29, ERP44, ESD, ESYT1, ETF1, ETFA, ETFB, ETFDH, ETHE1, EZR, F13A1, F2, FABP3, FABP4, FABP5, FAH, FAHD1, FAHD2A, FAM114A2, FAM120A, FAM162A, FARSA, FARSB, FASTKD2, FAU, FBL, FBLN5, FBN1, FBP2, FDPS, FDX2, FECH, FERMT2, FETUB, FGA, FGB, FGG, FH, FHL1, FHL3, FHOD1, FILIP1, FIS1, FKBP15, FKBP1A, FKBP2, FKBP3, FKBP4, FKBP5, FKBP7, FLG, FLII, FLNA, FLNB, FLNC, FLOT1, FLOT2, FN1, FN3K, FN3KRP, FNTA, FNTB, FSD2, FTH1, FTL, FUBP1, FUNDC2, FXN, FXR1, FYCO1, G3BP1, G3BP2, GAA, GABARAP, GABARAPL2, GADD45GIP1, GALK1, GALM, GALT, GAMT, GANAB, GAPDH, GART, GBE1, GC, GCDH, GCLM, GCN1, GDI1, GDI2, GET3, GFM1, GGCT, GLG1, GLO1, GLOD4, GLRX, GLRX3, GLRX5, GLTP, GLUD1, GLUL, GMFB, GMPR, GNA11, GNAI2, GNB1, GNB2, GNG11, GNG12, GNPDA1, GORASP2, GOT1, GOT2, GPD1, GPD1L, GPD2, GPHN, GPI, GPS1, GPT, GPT2, GPX1, GPX3, GPX4, GRB2, GRHPR, GRPEL1, GRSF1, GSN, GSPT1, GSR, GSS, GSTK1, GSTM1, GSTM2, GSTM3, GSTO1, GSTP1, GSTT1, GSTZ1, GUSB, GYG1, GYS1, H1-0, H1-2, H2AC20, H2AC4, H2AZ1, H2BC12, H3-3A, H4C1, H6PD, HACD1, HACL2, HADH, HADHA, HADHB, HAGH, HARS1, HARS2, HBA1, HBB, HBD, HBG1, HBS1L, HBZ, HCCS, HDDC2, HDDC3, HDGF, HDHD2, HDHD5, HDLBP, HEBP2, HECTD1, HEXB, HHATL, HIBADH, HIBCH, HIKESHI, HINT1, HINT2, HINT3, HK1, HLA-A, HLA-DRA, HLA-DRB1, HMGB1, HMGB2, HMGCL, HMOX2, HNRNPA0, HNRNPA1, HNRNPA2B1, HNRNPA3, HNRNPAB, HNRNPC, HNRNPD, HNRNPDL, HNRNPF, HNRNPH1, HNRNPH3, HNRNPK, HNRNPL, HNRNPM, HNRNPR, HNRNPU, HNRNPUL2, HOMER1, HOMER2, HOOK3, HP, HP1BP3, HPR, HPRT1, HPX, HRAS, HRC, HRG, HS1BP3, HSCB, HSD17B10, HSD17B12, HSD17B4, HSD17B8, HSDL2, HSP90AA1, HSP90AB1, HSP90B1, HSPA1A, HSPA2, HSPA4, HSPA5, HSPA8, HSPA9, HSPB1, HSPB2, HSPB3, HSPB6, HSPB7, HSPB8, HSPBP1, HSPD1, HSPE1, HSPG2, HSPH1, HTRA2, HUWE1, HYOU1, IAH1, IARS1, IARS2, IBA57, IDE, IDH1, IDH2, IDH3A, IDH3B, IDH3G, IDI1, IDI2, IFITM3, IGFBP7, IGFN1, IL18, ILF3, ILK, ILKAP, IMMT, IMPA1, IMPA2, IMPDH2, INPP1, IPO5, IPO7, IQGAP1, ISCA2, ISOC1, ISOC2, ITGA1, ITGA6, ITGA7, ITGB1, ITGB1BP2, ITIH2, ITIH4, ITPA, IVD, JCHAIN, JPH1, JPH2, JPT1, JSRP1, JUP, KARS1, KCNJ11, KCTD12, KGD4, KHDRBS1, KIF5B, KLC1, KLHL31, KLHL40, KLHL41, KNG1, KPNA1, KPNA3, KPNA4, KPNB1, KRT1, KRT10, KRT14, KRT16, KRT17, KRT2, KRT5, KRT6A, KRT6B, KRT9, KSR2, KTN1, KYAT1, KYAT3, L2HGDH, LACTB, LACTB2, LAMA2, LAMA4, LAMB1, LAMB2, LAMC1, LAMP1, LAMP2, LAMTOR1, LAMTOR5, LANCL1, LAP3, LARP4, LARS1, LASP1, LCMT1, LCN1, LCP1, LDB3, LDHA, LDHB, LDHD, LETM1, LGALS1, LGALS3, LGALSL, LHPP, LIMCH1, LIN7C, LMAN1, LMAN2L, LMCD1, LMNA, LMNB1, LMNB2, LMO7, LMOD2, LMOD3, LONP1, LPIN1, LPP, LRG1, LRPAP1, LRPPRC, LRRC2, LRRC20, LRRC39, LRRC47, LRRC59, LRRFIP2, LSM2, LSS, LTA4H, LTF, LUM, LYPLA1, LYPLAL1, LYRM4, LYRM7, LYZ, MACROD1, MACROH2A1, MAGOH, MAN2C1, MANF, MAOB, MAP1LC3B2, MAP2K1, MAP2K2, MAP2K4, MAP2K6, MAP3K20, MAP4, MAPDA, MAPK1, MAPK12, MAPK14, MAPK1IP1L, MAPK9, MAPRE1, MAPRE2, MAPRE3, MAPT, MARCKS, MAT2A, MAT2B, MATR3, MAVS, MB, MBNL1, MCCC1, MCCC2, MCTS1, MCU, MDH1, MDH2, ME1, ME2, MECR, MEMO1, METTL26, MFAP4, MFN2, MGLL, MGST3, MICOS10, MICOS13, MIF, MIX23, MLEC, MLIP, MLYCD, MMAB, MME, MMRN2, MMUT, MOCS2, MPC2, MPDU1, MPI, MPST, MRPL12, MRPL13, MRPL15, MRPL17, MRPL19, MRPL39, MRPL4, MRPL44, MRPL45, MRPL46, MRPL49, MRPS11, MRPS17, MRPS22, MRPS23, MRPS25, MRPS27, MRPS35, MRPS7, MRRF, MSI2, MSN, MSRB2, MSRB3, MT-ATP6, MT-ATP8, MT-CO2, MT-ND2, MTAP, MTCH2, MTHFD1, MTPN, MTR, MTRES1, MTX1, MTX2, MUSTN1, MVP, MYBPC1, MYBPC2, MYBPH, MYCBP, MYH1, MYH11, MYH13, MYH14, MYH2, MYH3, MYH4, MYH6, MYH7, MYH8, MYH9, MYL1, MYL11, MYL12B, MYL2, MYL3, MYL4, MYL6, MYL6B, MYLK2, MYO18A, MYO1C, MYOM1, MYOM2, MYOM3, MYOT, MYOZ1, MYOZ2, MYOZ3, MYPN, NAA50, NACA, NADK2, NAE1, NAGK, NAMPT, NANS, NAP1L1, NAP1L4, NAPA, NAPG, NAPRT, NARS1, NAXD, NAXE, NCK2, NDRG2, NDUFA10, NDUFA11, NDUFA12, NDUFA13, NDUFA2, NDUFA3, NDUFA5, NDUFA6, NDUFA7, NDUFA8, NDUFA9, NDUFAB1, NDUFAF2, NDUFAF3, NDUFAF4, NDUFAF5, NDUFAF6, NDUFB1, NDUFB10, NDUFB11, NDUFB3, NDUFB4, NDUFB5, NDUFB6, NDUFB7, NDUFB8, NDUFB9, NDUFC1, NDUFC2, NDUFS1, NDUFS2, NDUFS3, NDUFS4, NDUFS5, NDUFS6, NDUFS7, NDUFS8, NDUFV1, NDUFV2, NDUFV3, NEB, NEDD4, NEDD8, NEK7, NEK9, NES, NEXN, NFS1, NFU1, NGLY1, NHERF2, NHLRC2, NIBAN1, NID1, NID2, NIF3L1, NIPSNAP2, NIPSNAP3A, NIPSNAP3B, NIT1, NIT2, NLN, NLRX1, NME1, NME2, NNT, NOL3, NOMO3, NOS1, NPEPL1, NPEPPS, NPLOC4, NPM1, NQO2, NRAP, NRBP1, NRDC, NSF, NSFL1C, NSUN2, NT5C, NT5C1A, NT5C3A, NT5DC1, NTMT1, NUCB1, NUCLEOLIN, NUDC, NUDCD2, NUDT2, NUDT5, NUDT9, NUP43, NUP62, NUTF2, NXN, OBSCN, OCIAD1, OGDH, OGN, OLA1, OPA1, OPLAH, OPTN, ORM1, ORM2, OSBP, OSBPL1A, OSBPL6, OSGEP, OSTF1, OTUB1, OXCT1, OXSM, OXSR1, P4HB, PA2G4, PABPC4, PACSIN2, PACSIN3, PADI2, PAFAH1B1, PAFAH1B3, PAICS, PAIP1, PAK1, PAK2, PALLD, PALMD, PAM16, PANK4, PARK7, PARP1, PBDC1, PBXIP1, PCBD1, PCBD2, PCBP1, PCBP2, PCCA, PCCB, PCMT1, PCNA, PCNP, PCYOX1, PCYT1A, PCYT2, PDAP1, PDCD5, PDCD6, PDCD6IP, PDCL3, PDE12, PDHA1, PDHB, PDHX, PDIA3, PDIA4, PDIA6, PDK2, PDK4, PDLIM1, PDLIM3, PDLIM5, PDLIM7, PDP1, PDPR, PDXK, PEA15, PEBP1, PEPD, PERM1, PET117, PF4, PFAS, PFDN1, PFDN2, PFDN4, PFDN5, PFDN6, PFKFB1, PFKFB2, PFKL, PFKM, PFN1, PFN2, PGAM1, PGAM2, PGD, PGK1, PGK2, PGLS, PGM1, PGM2L1, PGM5, PGP, PGRMC1, PGRMC2, PHAX, PHB1, PHB2, PHKA1, PHKB, PHKG1, PHPT1, PHYH, PHYKPL, PIGK, PIN1, PIN4, PIP, PIP4K2B, PITRM1, PKIA, PKM, PLAA, PLCD4, PLEC, PLG, PLGRKT, PLIN2, PLIN3, PLIN4, PLIN5, PLN, PLPBP, PLS3, PLXDC2, PMPCA, PMPCB, PMVK, PNP, PNPO, PNPT1, PODXL, POLDIP2, POR, POTEF, POTEI, PPA1, PPA2, PPBP, PPIA, PPIB, PPIC, PPID, PPIF, PPIL1, PPIL3, PPM1A, PPM1B, PPM1H, PPME1, PPP1CB, PPP1R12B, PPP1R1A, PPP1R2, PPP1R3A, PPP1R3D, PPP1R7, PPP2CA, PPP2CB, PPP2R1A, PPP2R2A, PPP2R5A, PPP3CA, PPP3CB, PPP3R1, PPP5C, PPP6C, PPT1, PPTC7, PRDX1, PRDX2, PRDX3, PRDX4, PRDX5, PRDX6, PREB, PRELP, PREP, PRKAA1, PRKAA2, PRKAB2, PRKACA, PRKAG1, PRKAR1A, PRKAR2A, PRKCQ, PRKCSH, PRKDC, PRKG1, PRKRA, PRMT1, PRMT5, PROB1, PRPS1, PRPSAP1, PRPSAP2, PRR33, PRRC1, PRUNE1, PRXL2A, PSAP, PSMA1, PSMA2, PSMA3, PSMA4, PSMA5, PSMA6, PSMA7, PSMB1, PSMB2, PSMB3, PSMB4, PSMB5, PSMB6, PSMB7, PSMC1, PSMC2, PSMC3, PSMC4, PSMC5, PSMC6, PSMD1, PSMD10, PSMD11, PSMD12, PSMD13, PSMD2, PSMD3, PSMD4, PSMD5, PSMD6, PSMD7, PSMD8, PSMD9, PSME1, PSME2, PSME3, PSMF1, PTBP1, PTCD3, PTER, PTGES2, PTGES3, PTGR1, PTGR2, PTK2, PTMA, PTMS, PTP4A1, PTPA, PTPN11, PTRHD1, PUDP, PURA, PVALB, PYGB, PYGM, QDPR, QKI, QRSL1, RAB10, RAB11B, RAB12, RAB14, RAB18, RAB1B, RAB21, RAB24, RAB2A, RAB35, RAB5A, RAB5B, RAB5C, RAB6A, RAB7A, RAB9A, RABEP1, RABGGTA, RAC1, RACK1, RAD23A, RAD23B, RALA, RALY, RAN, RANBP1, RANGAP1, RAP1A, RAP2C, RARS1, RBBP7, RBKS, RBM3, RBM38, RBM8A, RBMX, RBP1, RBP4, RCN1, RCN2, RCSD1, RDH13, RDH14, RDX, REEP5, RETREG1, RGN, RHOA, RHOG, RIC8A, RIDA, RMDN1, RNF114, RNH1, RNPEP, RO60, RPA2, RPA3, RPL10, RPL10A, RPL11, RPL12, RPL13, RPL13A, RPL15, RPL17, RPL18, RPL21, RPL22, RPL23A, RPL24, RPL26L1, RPL27, RPL27A, RPL28, RPL30, RPL31, RPL35, RPL35A, RPL38, RPL3L, RPL5, RPL6, RPL7, RPL7A, RPL8, RPL9, RPLP0, RPLP1, RPLP2, RPN1, RPS10, RPS12, RPS13, RPS14, RPS16, RPS17, RPS18, RPS19, RPS2, RPS20, RPS21, RPS23, RPS24, RPS25, RPS27, RPS27A, RPS27L, RPS28, RPS3, RPS3A, RPS4X, RPS5, RPS6, RPS6KA3, RPS8, RPSA, RRAD, RRAS, RSU1, RTCA, RTCB, RTN2, RTN3, RTN4, RTN4IP1, RTRAF, RUVBL1, RUVBL2, RWDD1, RYR1, S100A1, S100A10, S100A11, S100A13, S100A16, S100A4, S100A7, S100A8, S100A9, SAMM50, SAR1A, SAR1B, SARNP, SARS2, SBDS, SCAMP3, SCARB2, SCCPDH, SCFD1, SCFD2, SCO1, SCP2, SCRN2, SCRN3, SDHA, SDHB, SDR39U1, SEC22B, SEC23A, SEC24C, SEC31A, SEC61B, SELENBP1, SELENOF, SEPHS1, SEPHS2, SEPTIN7, SERBP1, SERPINA1, SERPINA3, SERPINA4, SERPINA7, SERPINB1, SERPINB3, SERPINB6, SERPINC1, SERPIND1, SERPINF1, SERPING1, SERPINH1, SESN1, SET, SETD3, SETD7, SFPQ, SFXN1, SGCA, SGCB, SGCD, SGCG, SGTA, SH3BGR, SH3BGRL, SH3BGRL3, SH3GLB1, SH3KBP1, SHMT1, SHMT2, SHOC2, SIAE, SIRT2, SIRT3, SIRT5, SKIC3, SKIC8, SKP1, SLC16A1, SLC25A11, SLC25A12, SLC25A20, SLC25A3, SLC25A4, SLC25A6, SLC27A1, SLC2A1, SLC35A4, SLC44A2, SLC4A1, SLIRP, SLK, SLMAP, SMIM20, SMPX, SMTNL1, SMTNL2, SMU1, SMYD1, SMYD2, SNAP23, SNAP29, SNCA, SND1, SNF8, SNRPB, SNRPD3, SNRPE, SNTA1, SNTB1, SNTB2, SNX1, SNX12, SNX2, SNX3, SNX6, SNX9, SOD1, SOD2, SOD3, SORBS1, SPAG7, SPAG9, SPEG, SPG7, SPPL2A, SPR, SPTA1, SPTAN1, SPTB, SPTBN1, SQSTM1, SRI, SRL, SRM, SRP9, SRPRB, SRSF1, SRSF3, SRSF7, SSB, SSBP1, SSPN, SSR1, SSR4, ST13, STAC3, STAM, STBD1, STIM1, STIP1, STK24, STOM, STOML2, STRAP, STRN3, STUB1, STX12, STX4, STX7, STXBP3, SUB1, SUCLA2, SUCLG1, SUCLG2, SUGT1, SULT1A3, SUMO2, SUN2, SUOX, SURF1, SVIL, SYAP1, SYNC, SYNCRIP, SYNJ2BP, SYNM, SYNPO, SYNPO2, SYNPO2L, SYPL2, TACC2, TACO1, TAF15, TAGLN, TAGLN2, TALDO1, TARDBP, TARS1, TATDN1, TBC1D17, TBC1D4, TBCA, TBCB, TBCC, TCAP, TCP1, TECR, TF, TFAM, TFG, TFRC, TGFBI, TGM2, THAP4, THNSL1, THOP1, THY1, TIGAR, TIMCC, TIMM10, TIMM13, TIMM21, TIMM22, TIMM44, TIMM50, TIMM8A, TIMM8B, TIMM9, TINAGL1, TIPRL, TKFC, TKT, TLN1, TLN2, TMED10, TMED4, TMED7, TMED9, TMEM109, TMEM11, TMEM126A, TMEM143, TMEM205, TMEM43, TMLHE, TMOD1, TMOD4, TMPO, TMSB10, TMSB4X, TMT1A, TMX1, TMX2, TMX3, TMX4, TNNC1, TNNC2, TNNI1, TNNI2, TNNT1, TNNT3, TNPO1, TNS1, TNXB, TOLLIP, TOM1, TOM1L2, TOMM40, TOMM70, TOR1AIP1, TPD52, TPD52L1, TPD52L2, TPI1, TPM1, TPM2, TPM3, TPM4, TPMT, TPP1, TPP2, TPPP, TPPP3, TPRKB, TPSB2, TPT1, TRAP1, TRAPPC3, TRIM28, TRIM54, TRIM72, TRIP10, TRMT10C, TRMT112, TSC22D1, TSFM, TSG101, TSLIG1, TSLIG3A, TSNAX, TST, TSTD1, TTC1, TTN, TTR, TUBA1B, TUBA4A, TUBA8, TUBB, TUBB2A, TUBB2B, TUBB4A, TUBB4B, TUFM, TWF2, TXLNB, TXN, TXN2, TXNDC12, TXNDC17, TXNDC5, TXNL1, TXNRD1, TXNRD2, TYMP, U2AF2, UBA1, UBA3, UBA6, UBAC1, UBAP2, UBAP2L, UBE2D4, UBE2G1, UBE2H, UBE2I, UBE2L3, UBE2M, UBE2N, UBE2O, UBE2R2, UBE2V1, UBE2V2, UBE3A, UBE4A, UBFD1, UBL7, UBQLN1, UBQLN2, UBQLN4, UBR4, UBXN1, UCHL1, UCHL3, UCHL5, UFC1, UFM1, UGGT1, UGP2, UNC45B, UQCC1, UQCC2, UQCR10, UQCR11, UQCRB, UQCRC1, UQCRC2, UQCRFS1, UQCRH, UQCRQ, USO1, USP14, USP15, USP47, USP5, UTRN, VAMP3, VAMP5, VAPA, VAPB, VARS1, VAT1, VBP1, VCL, VCP, VDAC1, VDAC2, VDAC3, VIM, VPS25, VPS26A, VPS29, VPS35, VPS36, VPS37C, VPS45, VPS4A, VTA1, VTN, VWA8, WARS1, WDR1, WDR44, WDR77, XIRP1, XIRP2, XPNPEP1, XPO1, XPO4, XRCC5, XRCC6, YARS1, YBX1, YBX3, YTHDF3, YWHAB, YWHAE, YWHAG, YWHAH, YWHAQ, YWHAZ, ZYX
